Paper: PMC7343390
Gene lists read by software from the paper's tables and supplementary files (Rummagene). Names were converted to human gene symbols, whatever the organism studied; row order is not kept.

Column: elife-55279-supp3.xlsx-Sheet1-Unnamed_2
Caption: Proteins enriched in HAP1 WT pellet.Proteins from mass spectrometry data in Figure 7b highlighted in green that have >2.0 fold change increase in the wild-type insoluble fraction compared to ΔCLPB and a p-value of <0.05
Genes (44): AGL ALDH5A1 ALDH7A1 ALPL CD44 CHCHD3 CLPB CYB5R1 EEF1A2 EPPK1 EPRS1 GADD45GIP1 GTPBP10 IMMT KARS1 LUZP1 MPDZ MRPL11 MRPL13 MRPL14 MRPL15 MRPL2 MRPL21 MRPL23 MRPL34 MRPL35 MRPL38 MRPL39 MRPL43 MRPL44 MRPL45 MRPL48 MRPL49 MRPL50 MRPL52 MRPL53 MRPL54 MRPL9 MTX2 PDK1 PRORP PUS1 TFAM TFB1M

Column: elife-55279-supp2.xlsx-Sheet1-Unnamed_2
Caption: TTC19, COX11, and CYC1 in the insoluble fraction of Skd3 knockouts (Figure 6b and **Supplementary file 2**)  Proteins enriched in HAP1 ΔCLPB pellet.Proteins from mass spectrometry data in Figure 7b highlighted in red that have >2.0 fold change increase in the ΔCLPB insoluble fraction compared to wild type and a p-value of <0.05
Genes (84): ACSL1 ADCK1 ANKRD18A ANKRD18B ARPC3 ATP23 CEP162 CKMT1A CLDN1 COA7 COX11 CPOX CYC1 DCLK1 DIABLO ENDOG EXOG FAM120C FAU GATD1 GFER GINS1 GNG2 HAX1 HTRA2 IRAK1 LAMTOR4 LRRC47 LUC7L MAPK1 MAPRE1 MFGE8 MFNG MICU1 MICU2 MLF2 MME NCOA4 NDUFA11 NDUFA13 NDUFA8 NDUFB10 NDUFB7 NUDT16L1 OCRL OPA1 PARL PDIA3 PHB2 PISD PLEC PRELID1 PRELID3B PSMB4 PTGES2 RBX1 RDH13 RDH14 SCO2 SKA2 SLC25A13 SLC25A25 SLC25A32 SLC25A39 SLC25A44 SNRPE SPC25 SRRT STARD7 STOML2 STX17 SUOX TEDC1 TIMM13 TIMM22 TIMM50 TIMM8A TIMM8B TLE5 TMLHE TRAPPC1 TTC19 VPS16 VWA8
